Gene lists read by software from the paper's tables and supplementary files (Rummagene). Names were converted to human gene symbols, whatever the organism studied; row order is not kept.

Genes (10): IL2 JUN IL4 IFNG VCAM1 EGF CAT IL10 ICAM1 MPO
Column: ECAM2022-7019792.nxml--Name
Caption: top 10 core target genes were selected through MCC algorithm calculation (Figure 2(b) and **Table 2**  Top 10 hub genes ranked by MCC methodIL10ICAM1JUNEGFIFNGVCAM1IL4MPOCATIL2

Paper: PMC8763506
